Paper: PMC8035023
Gene lists read by software from the paper's tables and supplementary files (Rummagene). Names were converted to human gene symbols, whatever the organism studied; row order is not kept.

Column: MI2021-8811051.nxml--Unnamed_0
Genes (14): CCL13 CCL17 CCL2 CXCL10 IL10 IL13 IL15 IL17A IL1B IL2 IL4 IL5 IL6 IL7
